Paper: PMC10705651
Source: Rummagene, which extracts columns of genes from supplementary tables. Genes are given as human symbols even where the study used another organism, and not in the table's order.

Column: nihpp-2023.11.27.23299085v1.nxml--gene
Caption: were the strengths of co-localization of brain connectivity with TERT, ATRX, FUBP1, and SYNPO (**Table 4**)  Variable importance data from the best cross-validated random forest model. The holdout error is the error of the permuted model when that variable was ler out and thus, the higher the value (error), the more important the variable for the model. Variables with holdout error greater than 1 standard deviaFon above the mean were considered the most important (bold font)FUBP1ATRXSYNPOTERTPTENEGFRPIK3CATP53NF1CDKN2BTHBS1NTNG1IDH1CDKN2AIDH2NOTCH1MDM2
Genes (12): CDKN2B, EGFR, IDH1, IDH2, MDM2, NF1, NTNG1, PIK3CA, PTEN, SYNPO, THBS1, TP53

Column: nihpp-2023.11.27.23299085v1.nxml--Gene
Genes (13): CDKN2A, CDKN2B, EGFR, IDH1, IDH2, MDM2, NF1, NOTCH1, NTNG1, PIK3CA, PTEN, THBS1, TP53
